Paper: PMC10533846 (part 2 of 2)
Source: Rummagene, which extracts columns of genes from supplementary tables. Genes are given as human symbols even where the study used another organism, and not in the table's order.

Column: 41598_2023_43359_MOESM3_ESM.xlsx-cat_IIA_vs_I_UR-2000-2022_QIAGEN_All_rights_reserved
Caption: vs I as well as IIB vs IIA endometria are presented in Supplementary Table **3**  Supplementary Table 3
Genes (688): A2M, ABCD2, ACE2, ACKR3, ACOX1, ACSL3, ADAMTS9, ADCYAP1, ADRA1A, ADRA1B, ADRA1D, AGO3, AGO4, AGPAT1, AGT, AHR, AK4, AKAP13, AKT1, AKT3, ALOX5, AMER1, ANGPT2, ANGPTL4, ANXA1, APC, APOE, APOH, AQP11, AQP5, AR, AREG, ARID4A, ARID4B, ARNT, ARNT2, ASH2L, ASXL1, ASXL2, ATF3, ATIC, ATOX1, ATP6V0A2, ATP7B, ATP8A2, AXIN2, BAP1, BAZ1A, BCL2, BCL2L12, BGLAP, BHLHE40, BICC1, BMI1, BMP1, BMP2, BMP7, BRAF, BRCA1, BRD2, BSG, BTBD7, BTG1, BTK, BUD23, C1QL3, C1QTNF1, C5, C5AR1, CACNA2D1, CACNB4, CAMP, CASP3, CASP6, CASP8, CAT, CAV1, CCAR1, CCL5, CCR1, CD151, CD163, CD164, CD28, CD36, CD40, CD40LG, CD44, CD47, CD9, CDHR1, CDK19, CDKN2A, CEACAM1, CEBPA, CEBPD, CERK, CGA, CHD1, CHST11, CHUK, CIRBP, CITED2, CLDN2, CLDN6, CLDN7, CLEC10A, CLEC12A, CLEC2D, CLEC4E, CLOCK, CLTRN, CMA1, CNGA2, COL4A3, COLQ, COMMD1, COPA, COX6A2, CREB3, CREB3L1, CSF1, CSF2, CSF3, CST3, CTBP1, CTLA4, CTNNB1, CTSA, CTSG, CTSK, CTSS, CUBN, CXADR, CXCL11, CXCL12, CXCL9, CXCR4, CYP11B1, CYP4A11, DBP, DDIT3, DDIT4, DDX24, DLGAP1, DLK1, DLX5, DMD, DNAH8, DNMT3A, DNTTIP1, DTL, DUSP1, DUSP5, DYSF, EEIG1, EFEMP2, EGF, EGFR, EGLN1, EHF, EHMT1, EIF2AK3, EIF4B, EIF4EBP2, ELAVL1, ELK1, ELOVL5, ENHO, EOMES, EPAS1, EPHB6, EPO, ERBB2, ERG, ESR1, ESR2, ESRRA, ETV4, EXT1, EZH2, EZR, F2, F2R, F2RL1, F3, FABP4, FAM177A1, FAS, FASN, FBN2, FBXO3, FBXO32, FFAR3, FGF1, FGF13, FGF19, FGF2, FGF21, FGF4, FGF7, FGF8, FGFR1, FGFR3, FKBP8, FLCN, FLNA, FLT3LG, FOXA2, FOXC1, FOXC2, FOXE1, FOXK2, FOXO1, FSHR, FZD9, GAS2L3, GATA1, GATA2, GATA3, GATA4, GBP2, GBP5, GCLC, GDF5, GGCT, GH2, GIT1, GLI1, GNA11, GNA14, GNA15, GNAI2, GNAQ, GNB1, GNB2, GNRH1, GPAT4, GPER1, GRM2, GRN, GSDMB, GSR, GTF3A, HAVCR2, HBEGF, HCAR1, HDAC2, HGF, HIC1, HIF1A, HIF1AN, HMG20A, HMGA1, HMGA2, HMGB1, HMGB2, HNF1A, HNF1B, HNRNPA2B1, HNRNPU, HOXA10, HOXB7, HOXC8, HRAS, HRG, HSD11B2, HSD17B4, HSF4, HSPA5, HSPA9, ID2, ID3, IFNA2, IFNAR1, IFNB1, IFNE, IFNG, IGF1, IKBIP, IKBKB, IKBKG, IKZF1, IKZF3, IKZF4, IL10, IL10RA, IL11, IL13, IL13RA2, IL15, IL17A, IL17F, IL18, IL19, IL1A, IL1B, IL1RAP, IL1RN, IL2, IL20, IL21, IL3, IL32, IL33, IL36A, IL36B, IL36G, IL36R, IL4, IL5, IL6, IL6R, IL7, ILF3, IMMT, INS, INSIG1, INSL3, INSL5, INSR, IRF2, IRF4, IRF5, IRF8, IRX1, ITGA1, JAG1, JAK2, JUN, KCNK13, KCNN4, KCNQ1, KDM1A, KDM3A, KDM5B, KDM6A, KDM8, KEAP1, KITLG, KLF11, KLF2, KLF3, KLF5, KLF6, KLHL40, KLRC2, KMT2C, KMT2D, KRAS, KRT14, LAMA1, LAMA4, LAMB2, LATS1, LATS2, LCOR, LDLR, LDLRAP1, LEF1, LEP, LHX1, LIF, LILRB1, LMAN1, LMNA, LRP6, LRRC26, LTB4R, LTB4R2, LY6E, MACROH2A1, MAGEA11, MALT1, MAOA, MAP2K1, MAP2K3, MAP2K6, MAP3K8, MAPK1, MAPK12, MAPK14, MAPK8, MAPK9, MAPT, MARCHF3, MAT2A, MATK, MAVS, MBD2, MDK, MECP2, MED1, MED13, MED14, MEST, MKNK2, MLST8, MLYCD, MMP2, MMP9, MNT, MSLN, MSR1, MSTN, MTOR, MTTP, MVP, MXD1, MYB, MYD88, MYF6, NAMPT, NCF1, NCOA3, NCOA4, NCSTN, NDRG1, NEDD9, NEGR1, NEUROG1, NFAT5, NFE2L2, NFKBIA, NGEF, NGF, NKX2-1, NKX2-3, NKX3-1, NLRP10, NOS2, NOSTRIN, NOTCH1, NPC1, NPM1, NPPA, NPR1, NQO1, NQO2, NR3C1, NR3C2, NR4A1, NR4A2, NRAS, NRG1, NRIP1, NUDT2, NUPR1, NUS1, ONECUT1, OPRM1, OPTN, OSCAR, OSTM1, PAEP, PAGR1, PAK6, PARP1, PARP10, PARP2, PAX2, PAX7, PAXIP1, PDGFB, PDK1, PDLIM2, PDPK1, PDX1, PDZK1IP1, PGF, PGK1, PGR, PHLPP1, PHYH, PICK1, PIERCE1, PIK3AP1, PIK3R1, PIK3R2, PKM, PLAAT4, PLCG2, PLEC, PODXL, POLDIP2, POLDIP3, POLR2M, POU2AF1, PPARA, PPARG, PPARGC1A, PPIF, PPP1R18, PPP1R1A, PPP3R1, PPRC1, PRAME, PRDM1, PRKCB, PRKN, PRL, PROC, PROCR, PSMB11, PSMD4, PTAFR, PTEN, PTGER2, PTGES, PTGS2, PTH, PTPN11, PTPRG, QKI, RAB11A, RAB27B, RAB2A, RAF1, RARA, RARG, RASSF1, RBCK1, RBP4, RBPJ, RDH10, RDH16, RGS2, RICTOR, RIMS1, RIN3, RIPK1, RLN2, RNF11, RNF152, RNF31, ROBO3, RORA, RORC, RPN2, RPRD1A, RPTOR, RSPO2, RTN2, RXRA, S100A4, S100A7, S100A8, S100A9, SAA1, SAG, SCAP, SCARB1, SCNN1B, SCNN1G, SCT, SCTR, SDHB, SEMA3F, SETX, SGK1, SH3BP2, SIM1, SIPA1, SIRT1, SIRT2, SKA3, SKIC2, SLC12A2, SLC13A1, SLC16A3, SLC1A5, SLC39A9, SLC4A5, SLC9A1, SMAD7, SMARCA4, SMARCA5, SMPD3, SNAI1, SNAI2, SNCA, SOST, SOX17, SOX2, SOX9, SP1, SP3, SPI1, SPP1, SPRY1, SPRY2, SPRY4, SREBF1, SREBF2, ST13, STAMBP, STAT1, STAT3, STAT6, STIM1, STING1, STK39, STS, SULT1E1, SUMO2, SUMO3, TAB2, TAGLN, TAT, TBC1D4, TCL1A, TEF, TFAM, TFCP2, TFE3, TFRC, TGFA, TGFB1, TGM2, TGS1, THRB, THSD4, TIMP1, TLL1, TLR4, TLR7, TMBIM1, TMEM59, TNF, TNFRSF1A, TNFSF11, TNFSF13B, TNFSF14, TNFSF15, TP53, TP63, TRADD, TRAF2, TRAF3IP2, TREM1, TREM2, TRG, TRIB3, TSC1, TWNK, TXNDC5, TXNRD1, TYROBP, UBE2I, UCHL1, UCP1, URI1, USP18, USP19, USP6, USP7, UXT, VAV2, VAV3, VCAM1, VCAN, VDR, VEGFA, VHL, VTN, WNK3, WNT3A, WNT4, WNT5A, WTAP, WTIP, XBP1, YBX1, YTHDC2, YWHAZ, ZAP70, ZBTB1, ZBTB16, ZBTB38, ZC3H12A, ZFAT, ZG16B, ZMPSTE24, ZMYND10, ZNF217, ZNF350, ZNF366, ZNF433

Column: 41598_2023_43359_MOESM3_ESM.xlsx-cat_IIB_vs_I_UR-2000-2022_QIAGEN_All_rights_reserved
Caption: vs I as well as IIB vs IIA endometria are presented in Supplementary Table **3**  Supplementary Table 3
Genes (90): AGT, AMBN, ANGPT1, ANGPT2, BDNF, BMP10, BMP2, BMP4, BMP6, BMP7, C5, CCN2, CCN6, CD40LG, CNTF, CSF2, CSF3, CSHL1, CTF1, CX3CL1, CXCL12, CXCL2, CXCL3, CXCL5, CXCL8, DKK1, EDN1, EGF, EPO, FGF19, FGF2, FGF21, FGF7, GDF1, GDF10, GDF2, GH1, HBEGF, HDGF, HGF, IFNG, IGF1, IGF2, IL10, IL11, IL13, IL15, IL17A, IL1A, IL1B, IL1RN, IL2, IL24, IL25, IL3, IL33, IL4, IL5, IL6, IL7, INHA, INHBA, INHBB, INHBE, JAG1, JAG2, LEP, LIF, MIF, MYDGF, NGF, NRG1, NRG4, NRTN, OSM, PDGFB, PRL, TGFA, TGFB1, TGFB2, TGFB3, TIMP1, TNF, TNFSF10, TNFSF11, TNFSF13B, VEGFA, WNT1, WNT3A, WNT4

Column: 41598_2023_43359_MOESM3_ESM.xlsx-cat_IIB_vs_IIA_UR-2000-2023_QIAGEN_All_rights_reserved
Caption: vs I as well as IIB vs IIA endometria are presented in Supplementary Table **3**  Supplementary Table 3
Genes (1700): A2M, ABCA4, ABCB4, ABCC8, ABCC9, ABCG1, ACACA, ACE, ACE2, ACKR3, ACOX1, ACSL4, ACSL5, ACSS2, ACTA2, ACTB, ACTC1, ACTL6A, ACTN4, ACVR1C, ACVRL1, ADA, ADAM10, ADAM12, ADAM17, ADAM9, ADCYAP1, ADGRE2, ADIPOQ, ADORA1, ADORA2B, ADRA1A, ADRA1D, AFF1, AFP, AGAP2, AGER, AGO1, AGPAT2, AGRN, AGT, AGTR1, AGTR2, AHI1, AHR, AHSG, AIF1, AIM2, AIP, AIRE, AKIRIN2, AKR1B1, AKT1, AKT2, ALB, ALDH1A2, ALDH3A2, ALK, ALKBH1, ALKBH5, ALKBH7, AMOT, AMOTL1, AMOTL2, ANGPT1, ANGPT2, ANGPTL4, ANGPTL7, ANK3, ANKH, ANLN, ANPEP, ANXA1, ANXA2, APC, APCS, APEX1, APLP2, APOA1, APOC1, APOE, APOL1, APP, AQP11, AQP4, AR, AREG, ARHGAP5, ARHGDIA, ARHGDIB, ARID1A, ARID2, ARID3A, ARNT, ARNT2, ARRB1, ARRB2, ARSA, ASAH1, ASH2L, ASXL2, ATF2, ATF3, ATF4, ATF6, ATF6B, ATG5, ATG7, ATN1, ATP2A2, ATP2B2, ATP5IF1, ATP6AP2, ATP6V0A2, ATP7B, AURKA, AVP, AXIN2, AZGP1, B4GALNT1, BACH2, BAP1, BARX2, BBOX1, BCAP31, BCL6, BCO2, BCOR, BDKRB1, BDKRB2, BDNF, BGN, BHLHE40, BICC1, BID, BIRC5, BLACAT1, BMAL1, BMI1, BMP10, BMP15, BMP2, BMP4, BMP6, BMP7, BMPER, BMPR2, BMX, BNIP3L, BPI, BPIFB1, BRAF, BRCA1, BRD2, BRD4, BRD7, BRPF1, BSCL2, BSG, BTC, BTK, BTNL2, BUD23, C1QA, C1QTNF1, C3, C5, C5AR1, C9orf72, CA4, CAB39L, CACNA1C, CACNA1S, CALCA, CALR, CAMP, CAPN3, CARM1, CASP1, CASP4, CASQ1, CASR, CAV1, CBFB, CBR1, CBX3, CBX5, CBX7, CCAR1, CCK, CCL11, CCL2, CCL20, CCL5, CCN1, CCN2, CCN5, CCN6, CCNB1, CCND1, CCND3, CCNE1, CCNT1, CCR2, CD14, CD163, CD2, CD200R1, CD209, CD24, CD300LF, CD36, CD38, CD3E, CD40, CD40LG, CD44, CD5, CD83, CD9, CDC25B, CDC6, CDC73, CDCA3, CDCP1, CDH1, CDH2, CDH4, CDHR1, CDK1, CDK19, CDK2AP1, CDK4, CDK8, CDK9, CDKN1A, CDKN1B, CDKN2A, CDR2, CDX1, CDX2, CEBPA, CEBPB, CEBPD, CEBPE, CEL, CETP, CFB, CFHR3, CFP, CGA, CHADL, CHAF1A, CHCHD10, CHCHD2, CHEK1, CHGA, CHKA, CHUK, CIC, CIDEC, CIP2A, CIRBP, CISH, CITED2, CKAP2L, CLDN4, CLDN6, CLDN7, CLEC10A, CLEC4A, CLEC4G, CLIC4, CLK1, CLOCK, CLU, CMA1, CNOT6L, CNR1, CNTF, CNTFR, COL17A1, COL18A1, COL4A3, COL6A3, COL9A1, COLQ, COP1, COPS5, CPEB1, CPT1B, CPT2, CRBN, CREB1, CREB3, CREB3L1, CREBBP, CREBZF, CREG1, CREM, CRH, CRP, CRTC1, CRY1, CRY2, CSF1, CSF1R, CSF2, CSF2RA, CSF2RB, CSF3, CSF3R, CSHL1, CSNK2A1, CST5, CTBP1, CTBP2, CTCF, CTF1, CTLA4, CTNNB1, CTNND1, CTR9, CTSA, CTSG, CTSV, CUL1, CUL3, CUL4B, CUL5, CUL7, CUX1, CX3CL1, CX3CR1, CXCL12, CXCL2, CXCL5, CXCL6, CXCL8, CYB5R4, CYBB, CYGB, CYP19A1, CYP1A1, CYP1A2, CYP1B1, CYP46A1, CYP7A1, CYSLTR2, DAB2IP, DACH1, DACT3, DAG1, DAP3, DAPK1, DBN1, DBP, DCAF1, DCLK1, DCN, DDB1, DDIT3, DDIT4, DDOST, DDR1, DDX20, DDX5, DGCR8, DGKE, DICER1, DIO2, DIO3, DKK1, DLGAP1, DLL1, DLL4, DLX1, DMBT1, DMD, DMP1, DNMT1, DNMT3A, DNMT3B, DOCK8, DOT1L, DPP4, DROSHA, DSCAM, DSCAML1, DSG2, DSP, DUOX1, DUSP1, DUSP10, DUSP5, DUX4, DVL1, DVL2, DYRK1A, DYSF, E2F1, E2F2, E2F3, E2F4, E2F5, E2F6, E2F7, E2F8, EBF1, EBI3, ECSIT, EDEM1, EDN1, EDNRA, EFEMP2, EFNA5, EGF, EGFR, EGLN1, EGLN3, EGR1, EGR2, EGR3, EHF, EHMT1, EHMT2, EIF2A, EIF2AK2, EIF2AK3, EIF2AK4, EIF2B5, EIF3I, EIF4E, EIF4EBP2, EIF4G2, EIF5A2, EIF6, ELANE, ELAVL1, ELAVL4, ELF1, ELF4, ELK1, ELL2, ELOVL2, ELOVL3, ELOVL5, ENHO, ENO1, EOGT, EOMES, EP300, EP400, EPAS1, EPCAM, EPHA2, EPHB4, EPO, EPOR, ERBB2, ERBB3, ERBB4, ERC1, ERCC3, ERCC4, ERF, ERG, ERH, ERN1, ERN2, ERVW-1, ESR1, ESR2, ESRRA, ETS1, ETS2, ETV3, ETV4, ETV5, ETV7, EWSR1, EXT1, EZH2, EZR, F10, F2, F2R, F2RL1, F3, F5, F7, FA2H, FABP1, FABP3, FABP4, FABP5, FADD, FAF1, FAM3B, FANCC, FANCD2, FAS, FASLG, FASN, FBLN5, FBN1, FBXO32, FBXO42, FBXW7, FCGR1A, FCGRT, FERMT2, FEV, FEZF1, FFAR3, FGF1, FGF10, FGF19, FGF2, FGF21, FGF3, FGF7, FGF8, FGFR1, FGFR2, FGFR3, FHL2, FICD, FKBP10, FKBP4, FLCN, FLII, FLT3, FLT3LG, FMN2, FMO3, FN1, FOLR1, FOS, FOSB, FOSL1, FOSL2, FOXA1, FOXA2, FOXC1, FOXC2, FOXD3, FOXK2, FOXL1, FOXL2, FOXM1, FOXO1, FOXO3, FOXO4, FOXO6, FOXP1, FOXP3, FREM1, FSHR, FST, FSTL1, FTO, FUBP1, FURIN, FUS, FXN, FYN, FZD4, FZD8, G0S2, G3BP2, G6PD, GADD45G, GALNT14, GALNT6, GAS2L3, GAST, GATA1, GATA2, GATA3, GATA4, GATA6, GATAD2B, GBP5, GCDH, GCG, GCK, GCLC, GDF11, GDF2, GDF9, GDNF, GFI1, GFI1B, GFM2, GGCT, GH1, GHR, GIP, GJA1, GLB1, GLI1, GLI2, GLI3, GLIPR2, GMNN, GNA11, GNA14, GNA15, GNAQ, GNAS, GNB1, GNB2, GNL2, GNPAT, GNRH1, GNRH2, GON4L, GPAT4, GPC3, GPER1, GPR174, GPR39, GPR55, GPR68, GPS2, GPX1, GRB10, GRHL2, GRHL3, GRIN3A, GRK3, GRN, GRP, GSE1, GSK3B, GSN, GSTO1, H1-2, H1-3, H2AX, H2AZ1, HABP2, HAND2, HAS2, HAVCR1, HBB, HBP1, HCAR2, HDAC1, HDAC2, HDAC3, HDAC5, HDAC6, HEMK2, HERC3, HES1, HESX1, HFE, HGF, HIC1, HIF1A, HIF1AN, HIF3A, HLX, HMG20A, HMGA1, HMGB1, HMGB2, HMGCR, HMGN1, HMGN2, HMMR, HMOX1, HNF1A, HNF1B, HNF4A, HNRNPA2B1, HNRNPAB, HNRNPU, HOXA10, HOXA13, HOXA4, HOXA5, HOXA9, HOXB4, HOXC9, HPGDS, HPSE, HRAS, HRG, HSD11B1, HSD17B4, HSF1, HSP90AA1, HSP90AB1, HSPA5, HSPA9, HSPB1, HSPB2, HSPB3, HSPB6, HSPB8, HSPH1, HTATIP2, HTT, HYAL1, ICAM1, ID1, ID2, ID3, IDH1, IFI16, IFNA2, IFNB1, IFNE, IFNG, IFT57, IFT88, IGBP1, IGF1, IGF1R, IGF2, IGFBP2, IKBKB, IKBKG, IKZF1, IKZF3, IL10, IL10RA, IL10RB, IL11, IL11RA, IL12B, IL13, IL15, IL17A, IL18, IL1A, IL1B, IL1RN, IL2, IL20, IL20RA, IL21, IL22, IL27, IL3, IL31, IL32, IL33, IL33R, IL38, IL4, IL5, IL6, IL6R, IL6ST, IL7, IL9R, ILF3, ING1, INHA, INHBA, INHBC, INPP4B, INPP5D, INPP5F, INS, INSIG1, INSIG2, INSR, IPMK, IQGAP2, IRAK4, IRF1, IRF2, IRF2BP1, IRF2BP2, IRF4, IRF6, IRF8, IRS1, IRS2, ISLR, ITCH, ITGA11, ITGA5, ITGA9, ITGAM, ITGAX, ITGB1, ITGB3, ITGB6, ITIH2, ITK, JAG1, JAG2, JAK1, JAK2, JARID2, JUN, JUNB, JUND, KAT2B, KAT5, KAT6A, KCNE3, KCNIP3, KCNJ2, KCTD9, KDM1A, KDM3A, KDM3B, KDM5B, KDM6A, KDM8, KDR, KIF26B, KIRREL1, KIT, KITLG, KL, KLF11, KLF15, KLF2, KLF3, KLF4, KLF5, KLF6, KLF8, KLF9, KLK1, KLK4, KMT2A, KMT2D, KMT5B, KNG1, KPNB1, KRAS, KRT14, KRT19, L3MBTL2, LAMA2, LAMA4, LAMA5, LAMC1, LARP1, LAS1L, LATS1, LATS2, LCAT, LCN2, LCOR, LDB1, LDLR, LEF1, LEP, LEPR, LETMD1, LGALS1, LGALS3, LGR4, LGR6, LHCGR, LHX1, LIF, LILRB1, LIN28A, LIN28B, LIN9, LIPE, LIPG, LLGL2, LMNA, LMNB1, LMO2, LMX1B, LONP1, LOXL1, LPA, LPAR1, LPAR2, LPL, LRP1, LRP5, LRP6, LRPAP1, LRPPRC, LTB4R, LTB4R2, LTBP4, MAD2L2, MAEL, MAF, MAFA, MAFB, MALSU1, MANF, MAOA, MAP2K1, MAP2K2, MAP2K3, MAP2K4, MAP2K5, MAP2K6, MAP2K7, MAP3K1, MAP3K10, MAP3K11, MAP3K12, MAP3K14, MAP3K4, MAP3K5, MAP3K8, MAP3K9, MAPK1, MAPK14, MAPK3, MAPK7, MAPK8, MAPK9, MAPKAPK2, MAPT, MAS1, MAT1A, MAVS, MAZ, MBD1, MBOAT7, MBTPS1, MCAM, MCM7, MDK, MDM2, MECP2, MED1, MED13, MED14, MED16, MEF2C, MEF2D, MEFV, MEIS1, MELK, MEMO1, MEN1, MET, METTL14, MEX3A, MFAP5, MFN2, MFSD2A, MGA, MGAT3, MGAT5, MGP, MIEF2, MIF, MINDY1, MITF, MKNK1, MLH1, MLLT3, MLX, MLXIPL, MMP2, MMP8, MMP9, MNT, MOG, MPC1, MPZ, MRAS, MRE11, MRGPRX3, MRPL12, MRPL14, MRTFA, MRTFB, MSC, MSI2, MST1, MST1R, MSTN, MSX1, MSX2, MTA1, MTA3, MTF1, MTOR, MTTP, MUC1, MVP, MXD1, MXI1, MYB, MYBL2, MYC, MYCN, MYD88, MYF6, MYO6, MYOC, MYOCD, MYOD1, MYZAP, MZF1, NAMPT, NANOG, NAP1L1, NCF1, NCK2, NCOA1, NCOA2, NCOA3, NCOA6, NCOR1, NCSTN, NDRG1, NDUFAF3, NEDD4, NEDD9, NELFA, NELFCD, NELFE, NEUROG1, NFAT5, NFATC1, NFATC2, NFATC4, NFE2L2, NFIC, NFIX, NFKB1, NFKB2, NFKBIA, NFYA, NFYB, NGEF, NGF, NHERF1, NINJ1, NKX2-1, NKX2-3, NKX2-5, NKX3-1, NLRP3, NME1, NME2, NMU, NODAL, NOG, NOS2, NOS3, NOTCH1, NOTCH3, NOTCH4, NOX4, NOX5, NPC1, NPM1, NPPB, NPR1, NPY, NQO1, NR0B2, NR1D1, NR1D2, NR1H2, NR1H3, NR1H4, NR1I3, NR2F1, NR3C1, NR3C2, NR4A1, NR4A2, NR4A3, NR5A1, NR5A2, NRAS, NRBP2, NREP, NRG1, NRG2, NRG4, NRIP1, NRTN, NRXN1, NSUN3, NSUN6, NT5E, NTF4, NTRK1, NUCLEOLIN, NUMB, NUPR1, OCLN, OGA, OGT, OLIG2, OLR1, OMA1, OPA1, OSCAR, OSM, OSMR, OTUB1, OTUD7B, OTX2, OXT, P2RX4, P2RY2, P2RY4, PA2G4, PADI2, PAF1, PAK1, PAK2, PAPOLA, PARK7, PARP1, PARP2, PAX3, PAX5, PBRM1, PBX1, PCBP2, PCDH11Y, PCGF2, PCLAF, PCM1, PCYT1A, PDCD4, PDE3A, PDE3B, PDE4D, PDGFB, PDGFC, PDGFRA, PDIA3, PDK1, PDLIM2, PDPK1, PDS5B, PDX1, PELP1, PF4, PFKFB3, PGF, PGR, PHB2, PHGDH, PHLPP1, PIAS4, PIK3CA, PIK3R1, PIKFYVE, PIM1, PIN1, PINK1, PIP5K1A, PITX2, PKD1, PKM, PKNOX2, PKP2, PLA2G2A, PLA2G2F, PLA2G4A, PLA2G6, PLAG1, PLAT, PLAU, PLAUR, PLCB1, PLD1, PLEKHA1, PLEKHA2, PLG, PLIN1, PLIN5, PLK1, PLP1, PLP2, PLXND1, PML, PNN, PNPLA1, PNPLA2, PODXL, POLR2M, POLRMT, POMGNT1, POR, POSTN, POU1F1, POU2AF1, POU2F1, POU2F2, POU5F1, PPARA, PPARD, PPARG, PPARGC1A, PPARGC1B, PPIF, PPP1R13L, PPP1R15B, PPP2CA, PPP3R1, PPP5C, PPRC1, PRAME, PRDM1, PRDM5, PRDX2, PRKAA1, PRKAA2, PRKACA, PRKAG3, PRKCA, PRKCB, PRKCD, PRKCE, PRKCZ, PRKDC, PRKN, PRL, PRLR, PRMT1, PRMT5, PRNP, PROK1, PROKR1, PROP1, PRR11, PSAP, PSEN1, PSMB11, PTAFR, PTBP1, PTEN, PTGDR2, PTGER2, PTGER4, PTGES, PTGFR, PTGIS, PTGS1, PTGS2, PTH, PTH1R, PTHLH, PTK2, PTK2B, PTPN1, PTPN11, PTPN6, PTPRC, PTPRJ, PTX3, PURB, PXDN, PYCARD, QKI, RAB1B, RAB2A, RABGEF1, RABL6, RAC1, RAF1, RALA, RAP1GDS1, RAPSN, RARA, RARB, RARG, RASAL2, RASSF1, RASSF5, RB1, RBBP4, RBBP7, RBCK1, RBL1, RBL2, RBM3, RBPJ, RC3H1, RC3H2, RCAN1, RCE1, RDH10, RECK, REL, RELA, REN, RET, RETN, RETNLB, RETREG1, RFC4, RGCC, RGS19, RGS2, RGS4, RHBDD1, RHOA, RHOB, RHOJ, RICTOR, RIGI, RIPK1, RIPK2, RLIM, RLN2, RNASEL, RNF138, RNF2, RNF31, ROCK2, ROR1, ROR2, RORA, RORC, RPA1, RPL5, RPS14, RPS25, RPS6KA5, RPS6KB1, RPTOR, RRAS2, RRM2, RRP1B, RSPO1, RUNX1, RUNX2, RUNX3, RUVBL1, RUVBL2, RXRA, RXRB, RXRG, S100A4, S100A6, S100A7, S100A8, S100A9, S1PR2, S1PR4, SAFB, SALL4, SAMSN1, SAPCD2, SART1, SASH1, SATB1, SBDS, SCAP, SCARB1, SCD, SCGB1A1, SCNN1B, SDC2, SEL1L, SELENOS, SELP, SEMA3A, SEMA3F, SEMA7A, SENP1, SERPINA1, SERPINA3, SERPINA6, SERPINB7, SERPINC1, SERPINE1, SERPINF1, SESN2, SETBP1, SETD1A, SETD2, SFN, SFRP1, SFRP4, SFTPA1, SFTPA2, SFTPC, SGK1, SGMS2, SH2B1, SH3KBP1, SHBG, SHCBP1, SHH, SIM1, SIRT1, SIRT3, SIRT6, SIX1, SKI, SLC12A2, SLC13A1, SLC13A5, SLC14A2, SLC15A4, SLC22A5, SLC25A5, SLC2A1, SLC39A14, SLC7A5, SLC9A1, SLPI, SMAD1, SMAD2, SMAD3, SMAD4, SMAD7, SMARCA4, SMARCA5, SMARCB1, SMC1A, SMOC2, SMPD1, SMPD3, SMYD3, SNAI1, SNAI2, SNCA, SNCG, SOAT1, SOCS2, SOCS3, SOCS7, SOD1, SOD2, SOD3, SOST, SOX1, SOX10, SOX11, SOX17, SOX2, SOX4, SOX5, SOX6, SOX9, SP1, SP110, SP3, SPARC, SPDEF, SPHK1, SPI1, SPIB, SPINT1, SPP1, SPRY2, SPTLC2, SRC, SREBF1, SREBF2, SRF, SRSF3, SS18, SSBP2, ST6GAL1, ST8SIA1, STAR, STAT1, STAT3, STAT4, STAT5A, STAT5B, STAT6, STEAP3, STIM1, STING1, STK11, STK40, STRN, STS, STUB1, STX18, SULF2, SULT1E1, SUMO1, SUMO2, SUMO3, SUPT5H, SUZ12, SVIL, SYK, SYNJ2BP, TAC1, TAF4, TAF4B, TAF9, TAFAZZIN, TAGLN, TAL1, TARDBP, TASL, TASP1, TBK1, TBP, TBX2, TBX3, TBX5, TBXA2R, TCF12, TCF3, TCF4, TCF7, TCF7L2, TCIM, TCL1A, TCOF1, TEAD1, TEAD2, TEAD3, TEAD4, TERT, TFAM, TFAP2A, TFAP2C, TFAP4, TFDP1, TFE3, TFEB, TFPI2, TFRC, TGFA, TGFB1, TGFB2, TGFB3, TGFBR1, TGFBR2, TGIF1, TGIF2, TGM2, TGS1, THBS4, THEM6, THRA, THRB, TIA1, TIAM1, TICAM1, TIFA, TIMP1, TINCR, TLE3, TLR2, TLR3, TLR4, TLR5, TLR7, TLR9, TLX1, TMBIM6, TNF, TNFAIP2, TNFAIP6, TNFRSF11B, TNFRSF6B, TNFRSF9, TNFSF10, TNFSF11, TNFSF12, TNFSF13, TNFSF13B, TNFSF14, TNNI3, TOP2A, TOP2B, TOR2A, TOX, TP53, TP63, TP73, TPH1, TRAF3, TRAF3IP2, TRAPPC1, TREM1, TREM2, TREX1, TRH, TRIB1, TRIM24, TRIM3, TRIM31, TRIM33, TRIM37, TRPC1, TRPM8, TRPS1, TRPV1, TRPV4, TSC1, TSC2, TSHR, TSHZ3, TSLP, TSPAN33, TWIST1, TWIST2, TWNK, TXN, TXNIP, TXNRD1, TYMS, TYROBP, UBA2, UBE2I, UCHL3, UCP1, UCP2, UGDH, USE1, USF1, USF2, USP14, USP19, USP22, USP28, USP35, USP6, USP7, UTRN, UXT, VAX2, VCAN, VCP, VDR, VEGFA, VEGFB, VGLL3, VGLL4, VHL, VIM, VLDLR, VRK2, VSIR, VTN, WDR5, WFS1, WNT1, WNT3A, WNT4, WNT5A, WNT7A, WRN, WT1, WWC1, WWTR1, XBP1, XDH, XRCC5, XRN2, YAP1, YBX1, YOD1, YTHDC1, YWHAZ, YY1, ZBED6, ZBTB16, ZBTB17, ZBTB20, ZBTB33, ZBTB48, ZC3H12A, ZC3H12C, ZEB1, ZEB2, ZFP36, ZFP91, ZFPM1, ZFYVE9, ZIC3, ZIC5, ZMIZ2, ZMPSTE24, ZNF106, ZNF217, ZNF24, ZNF281, ZNF282, ZNF300, ZNF382, ZNF503, ZNF507, ZNF740, ZNF768, ZUP1
